Gene lists read by software from the paper's tables and supplementary files (Rummagene). Names were converted to human gene symbols, whatever the organism studied; row order is not kept.

Genes (13): CD38, CDH5, FLT3, GP9, GYPA, KDR, KIT, NANOG, PECAM1, POU5F1, PTPRC, SOX2, SPN
Column: SCI2017-7492914.nxml--Markers
Caption: The development of the hematopoietic differentiation protocol is summarized in the **Table 4**  Summary of percentages of positive cells for each marker on specific days of differentiationOCT4SOX2NANOGCD31CD144CD45CD34 APCCD135CD43KDRCD235aCD38CD117CD41aCD42a

Paper: PMC5549510
